Source: Rummagene, which extracts columns of genes from supplementary tables. Genes are given as human symbols even where the study used another organism, and not in the table's order.

Genes (200): EIF4A1 HNRNPU MCM6 CCT3 JUP NUP160 TUBB4B TOP1 PABPC3 KRT5 HSPA8 DSG1 TOP2A KRT16 HNRNPR CHRND RPS7 HBB EEF2 PARP1 SFXN1 SLC25A10 SMC2 HSPA9 RPS2 MTHFD1 CAD DCD VDAC1 RPL7A HSP90AA1 YBX1 GFM2 IGF2BP1 USP9Y MATR3 RAD50 XPO1 SLC25A5 RBMX RPS23 RACK1 PHB2 NUMA1 UBA52 TUBB CCT4 RPL18 NONO RPS6 IDH3G RPL18A HNRNPC USP17L17 ATP5F1A EEF1A1 RPL36 LARS1 GNAI2 EPRS1 KRT10 FSCN1 NOP56 DSP RPL10A CCT6A SYNCRIP TECR RPL4 RPS11 DIS3 HNRNPM CHRAC1 GLDC DHX9 PCBP3 STOX1 RSL1D1 RPS16 GCN1 DDX21 AGK HACD3 COPA GAPDH GAPDHS FASN MYH9 SUCLG1 ACTA1 SF3B1 RAN ALB PCMT1 CLTC PDHA1 NNT HNRNPA1 RPL24 VARS1 MYO6 RPL17 H2AZ2 RPS3A ILF2 CAND1 NFS1 UGT1A9 RPL13 PHB1 RAB1A DECR1 CTPS1 RPL19 NUCLEOLIN ACTN1 KPRP HSPA1B PSMC5 RPL10L FLG2 HNRNPH1 RPS13 ELP6 PRKDC H1-6 NOP2 RPLP0 HNRNPA2B1 CORO1C CLPX CFL1 TCP1 DYNC1H1 HSPA5 RPL35 RPL30 CDH2 H2AC1 RPS9 RPL32 CTNNB1 PKM RPL6 KRT2 MRPS34 SLC25A3 EIF3A VIM RBM17 MYH10 KRT14 SFPQ KRT9 KRT1 H2AC20 ACTB IARS1 ATP5F1B LYZ RPL21 MCM2 RPL8 RPS18 TUFM PRPS2 RPS14 RPS4X PRDX1 RPS3 XRCC5 CCT7 S100A8 DDX3X RPS24 HSP90AB1 PHGDH ABCF1 ILF3 RPL7 HNRNPA0 S100A7 NAA50 MAGED2 RPL23A PSMD3 KRT6B KLHL22 HNRNPA3 TPM4 PC RPL11 HNRNPK H1-3 ALDH18A1 H2BC18 ETFA DARS1 SNRNP200 TUBA1C
Column: 13046_2025_3563_MOESM3_ESM.xlsx-Proteins-IgG-Gene_Symbol

Genes (342): SHMT2 ILF3 NNT SNRPA1 HNRNPL HNRNPU PDCD6IP UBA52 SAFB RACK1 MYO9B SSB KPNA2 RPL21 RPL12 RPLP0 RPL7 PHB1 PHGDH TRAP1 H3-7 DARS1 SLC25A10 ANKRD36C H1-10 TSFM RPS16 RPL28 CCT3 ALDH18A1 PHB2 TUBA1B CDK2 CYB5R3 CCT6A KRT74 MFSD1 HNRNPC GTPBP4 SLC4A4 HNRNPA3 VDAC1 RPL23 DYNC1H1 GDAP2 RPL35 LTF H2BC21 PREX2 PARP1 HSPA9 NIN GAPDH YARS1 MSH6 RPL34 RPS7 RPL32 ORM1 EEF1A1 PSMD3 HNRNPUL2 COPA SRP68 HACD3 NONO RPL10L RPL22 RPL23A RPS2 SNRNP200 UBA1 HELZ PDHB CBX6 NFS1 GARS1 PLS3 HNRNPA2B1 CTPS1 CHRND RAB10 SLC34A3 EIF3B FBL CSE1L KRT14 KRT1 ALB RPL4 PRPF31 RFC2 KLHL22 RPS19 SMC3 EEF1B2 IMPDH2 NOP56 DDX5 TUBB EMD H1-6 PRPF19 SUPT16H GCN1 RPN1 SLC25A3 MKI67 MYO6 EIF3CL TAF2 RPL19 DDX6 RPS6 RPL14 NUP160 GNL3 SMC1A SRSF7 IARS1 TUFM MRPS22 RPL5 RPS18 SNX2 LRPPRC IGF2BP1 RPS11 RPL35A HSPD1 KRT9 ASB8 PCMT1 STT3A PCDHAC2 TUBB4B VDAC3 TCP1 WARS1 CCT5 IMP4 WDHD1 EEF1A2 GLUD1 S100A7 RRP1B ZFR RFC5 GFM2 ATP5F1A RPL36 H2AC20 HNRNPA0 MRPS34 ATAD3C SLC16A1 SRSF10 EEF2 XRCC6 FEN1 RPL13 KRT10 DPM1 TOP2A SLC25A6 EEF1D SMC2 RPS24 TOP2B GNAI2 MACROH2A1 MORC3 HNRNPK NUMA1 ALDOA FASN SIPA1L3 DDX3X RBM12B LDHB ATP5F1B HSPA1L SUCLG1 EEF1G RPL6 SLC25A5 TRIP13 NUCLEOLIN DHX9 OXNAD1 PRKDC ACTN1 RPL18A RPL10A IPO7 RPS5 NEUROD1 CAND1 HBB ILF2 KRT80 H2BC18 PSMC1 HSP90AA1 ELAVL1 NEUROG3 CLCN1 PCBP1 EPRS1 RPS3 HSD17B12 RPS23 ACTA1 CCT2 SFXN1 PPIA ENO1 DLST DIRAS2 ATP1A1 LBR XPO1 MATR3 SYNCRIP CLTC HNRNPM DDX21 HSP90AB1 RPS25 RPL18 CCT4 CYFIP2 PKM TKT CCT8 PRPF8 PC PDIA3 KRT2 CSNK1E GLDC PABPC1 HSPA1B ABCD3 RPS4X BRIX1 KRT5 GK3 FARSB PCBP3 FSTL5 RPL29 VARS1 RPL15 MYBBP1A TECR EIF4A3 MDH2 DCD IMMT DDX39A RPS9 RPS3A MTHFD1 PTBP1 VDAC2 RBM14 SMARCA5 ATP5F1C MDC1 MYH10 LMNB2 RPS15A MAGED2 GAPDHS KRT6A FAU HNRNPR RPL31 HSPA5 H1-3 H2AZ2 RARS1 RPL7A NOP2 TUBA1A PRDX1 NAT10 ACTB RBMX QARS1 ATAD3B CDC5L XPOT CCT7 CLPX RPL26 RPL11 LDHA RCC2 NUP93 HSPA8 KHDRBS1 RPS8 EIF4A1 RPL8 YWHAZ LYZ RTCB DDX17 XRCC5 ABCF1 RPL27 GART VIM SLC25A13 PLRG1 LARS1 MCM7 NOP58 SF3B1 RSL1D1 OAS2 RPS14 TUBB2A DHX30 MAP4 IDH1 MYH9 RPL27A RPL3 IDH2 HNRNPA1 ARPC2 RAN PRDX6 RPL24 EIF3L RPL30 HNRNPH1 ALDH1B1 USP10
Column: 13046_2025_3563_MOESM3_ESM.xlsx-Proteins-GFP-Gene_Symbol

Genes (10): PAX4 TCF3 INS INSM1 SLC2A2 TCF12 GCK FOXN4 NEUROG3 TCF4
Column: 13046_2025_3563_MOESM3_ESM.xlsx-Proteins-PPI-PPI

Genes (338): DNMT1 FGF10 MTHFR WT1 TYMS RAD51D RUNX1 SLC2A1 PDGFRA CXCL12 BARD1 CDK2 CPA1 STAT1 ATR TSC1 BUB1 PALLD ZEB2 TLR4 VDR PPARG TOP2A IGF1R FGFR4 ZFHX3 CCND1 FBXW7 MUC2 CTRC NEK8 ERCC3 ROCK1 PRKN BIRC5 AOPEP SUFU PMS2 PRSS1 EGFR KIF1B NRAS ERCC4 GNAS ERCC6 ABCC1 IL2 AIP SMAD7 GSTP1 NFE2L2 MUC6 SCT IGF2 BRAF HMMR ICAM1 B2M SOS1 KIT MTOR RXRA FGFR2 XPC HFE ERCC2 CDKN2B XRCC2 MXI1 SRA1 KDR AR RECQL CASP8 POLK KLK3 CBR4 TGFBR2 BCL2L1 RINT1 IDH1 IGFBP3 XRCC3 TMEM127 E2F1 SST TERT WRN CXCR4 POLD1 RET FANCI ERCC1 DLC1 MUC1 SMARCE1 CDKN1A ERBB4 STK11 NF1 KRT19 BRCA1 CASP3 CDKN1B BLM NOTCH1 CDH1 SDHB MYC GALNT12 SP1 SMARCA4 BAP1 ALK AXIN2 ABRAXAS1 SDHC PMS1 PPY PPM1D CEACAM3 FANCC HOXB13 PLAU EGF SERPINA1 AKT2 INS-IGF2 SOD2 HGF POT1 NFKB1 EP300 CCK XPA PTEN PPP2R1A ESR1 HNF1A XRCC1 ROS1 MAP2K2 FANCA SMARCB1 PHB1 MMP1 VHL ITGB1 VEGFC SF3B2 NTHL1 MAPK1 ABCB1 BRCA2 PTGS2 CDC73 CTAG1B NBN KLF6 RAD51 RECQL4 SMAD2 NPHP3 TGFB1 BUB1B TSC2 KRAS FANCG MUC4 MAP3K1 ARID1A CD44 MLH1 FANCE MKI67 KEAP1 MDM2 RAC1 FLT4 PLA2G2A FH CDKN2A JAK2 NKX2-1 MUTYH IL10 BCL2 ERBB2 PIK3R1 STAT3 SPINK1 BMPR1A RAD51C MT-CYB SDHD ERBB3 U2AF1 SHC1 KCNJ11 BAX FGFR3 CASP9 CDK4 LRRC56 CYP17A1 PTF1A MUC3A DCC CEL FOXM1 ELAC2 INS CD274 RNF43 MAP2K1 ABCC8 CREBBP PTPN11 ABL1 HRAS RHOA HIF1A RAD54L EPCAM GREM1 TUG1 PTCH1 MMP9 ATM IRF1 TP53 VEGFA WWOX PRSS2 CAV1 IL1B RABL3 AURKA NF2 FGFR1 FASLG MSH3 TNFSF10 TGFA IL6 CHGA ABCG2 FANCM REG3A MGMT TRB POLE IDH2 RB1 PNLIP MSH2 HNF1B DNMT3A NQO1 YAP1 HNF4A TYMP CDK6 SKP2 PARP1 IGF1 MRE11 FAS CTNNA1 DICER1 FANCD2 PTK2 IFNG ZEB1 LZTR1 MLH3 SMAD4 CHEK2 RBBP8 RNASEL MAPK3 SDHA MUC16 TNF CXCL8 PRKAR1A PDX1 JUN PIK3CG MET TTK TNFRSF10B RAF1 SMAD3 RECK SOX9 MUC5AC FGF2 BRIP1 SRC CASR ALB FHIT CTNNB1 NRG1 NTRK1 PALB2 MMP2 HSP90AA1 FLCN PGR PIK3CA GAST EPHB2 GATA6 MSH6 STK33 GSTM1 CFTR AKT1 ACVR1B FLT1 TGFBR1 CEACAM5 C11orf65 APC DHFR SDHAF2 CTLA4 MEN1 MSR1 RAD50 DPYD TP53BP1 EZH2 PDGFRB TGFB2 RNASE1
Column: 13046_2025_3563_MOESM4_ESM.xlsx-Gene_Cards_score_30-Description

Genes (89): PDE3A VCP PDE4D GABRA2 PREP SCN9A ENPP2 PDE1C AVPR2 C5AR1 ALOX15 ADORA3 CYP19A1 PTGDR2 CHRM2 ADAM17 MAPK11 PGR CYP17A1 S1PR3 CRHR1 MAPK10 PDE11A FLT1 HCRTR1 GRM2 PTGER1 ABL1 ACHE PDE3B TACR3 CNR2 PDGFRB PTGS2 P2RX7 CPB1 PLK2 ADORA1 HTR6 ABCG2 MAPK14 HSD11B1 PFKFB3 PLK1 STAT3 SCN5A PDE10A CNR1 TLR9 TXNRD1 F2R SMO FKBP1A HCRTR2 P2RX3 HSP90AA1 PDE1A GALR2 METAP2 MET ALOX5AP KCNA3 GPR18 LIMK1 BCHE HTR2C KCNK3 ALOX5 ELANE SCARB1 FOLH1 GPBAR1 PDE4C NMBR HSD17B1 ADORA2A AR GRM5 HSD17B2 TSPO GPR139 RBP4 PTGFR LRRK2 FAAH MAPK9 KCNK9 NAT1 NR3C1
Column: 13046_2025_3563_MOESM4_ESM.xlsx-Swiss_Target_Prediction_primary-Common_name

Genes (73): ALOX5AP PTGER1 ADORA3 PDGFRB FLT1 KCNK3 VCP HTR6 ACHE TSPO FOLH1 GRM5 ADORA1 PREP PDE4C PDE3A MAPK14 CHRM2 KCNA3 CNR2 METAP2 PTGFR GPBAR1 SMO CPB1 HSD11B1 AR SCN5A GRM2 RBP4 ADORA2A BCHE ALOX15 GPR139 STAT3 HSP90AA1 PDE1C PTGS2 GALR2 SCARB1 KCNK9 CYP19A1 LRRK2 FAAH CRHR1 PGR P2RX7 MAPK11 GPR18 PDE11A HTR2C ALOX5 MET PDE1A FKBP1A GABRA2 PDE4D HSD17B1 S1PR3 HSD17B2 CYP17A1 CNR1 PDE10A ELANE ABCG2 TACR3 P2RX3 PTGDR2 SCN9A ENPP2 PDE3B LIMK1 TLR9
Column: 13046_2025_3563_MOESM4_ESM.xlsx-Swiss_Target_Prediction_P_1-Unnamed_1

Paper: PMC12613626
